Source: Rummagene, which extracts columns of genes from supplementary tables. Genes are given as human symbols even where the study used another organism, and not in the table's order.

Genes (19): MYO1G, AHRR, CRTC1, NOS1AP, GNG12, KCNQ1, MIDEAS, AVPR1B, ALPP, STXBP4, F2RL3, MOB3A, CNTNAP2, VARS1, PRSS23, SDHA, PDZD2, LIM2, ITGAL
Column: v1.xml-Table_4-Gene_name

Paper: PMC5812465
